Source: Rummagene, which extracts columns of genes from supplementary tables. Genes are given as human symbols even where the study used another organism, and not in the table's order.

Genes (17): APOA5, BCHE, BPIFB1, CCL18, CD14, CLEC3B, DMBT1, GP5, GZMM, HSPG2, MMP2, MNMIP1, MT-ND1, NCOA6, OLFML3, SERPING1, TLN1
Column: v1.xml-4-Unnamed_3

Paper: PMC13565303
